Gene lists read by software from the paper's tables and supplementary files (Rummagene). Names were converted to human gene symbols, whatever the organism studied; row order is not kept.

Genes (886): TPI1 COASY VCP PAFAH1B1 ATP6V1G1 YOD1 KRT6A RIC8A TRAF6 KRT16 NCAM1 CYB5R3 BLVRB RNASE2 GNPDA1 SPTB MVD REDIC1 ACSL4 NAE1 NME2 ECPAS ZC3HAV1 MIF BSG UBAC1 LCN2 ST13 TXNDC17 NME1 LANCL1 PSMD5 USP15 C3 CHMP4A OPTN UROD PSMB7 EIF3J YWHAH CD59 PSMD14 UCHL3 MAP2K2 PPCS PNP TMSB4X NUBP2 DSTN PROS1 INSRR ABCE1 CFD GSPT1 ADAM17 KPNB1 A1BG TAGLN2 ATP5F1B DTD1 PSMD8 TSN TBCEL HRG DAZAP1 GYPA GALNT10 TIMM9 GPI IAH1 GART IQGAP2 COPS3 RUVBL2 ACTN1 ARG1 UBE2V1 KEL PSMA3 NUDCD2 DBNL PLG MTHFD1 SOD1 RABGGTB PSMD2 FKBP3 MTPN AP2S1 MPST PCMT1 IRGQ SPTA1 STMN1 IPO7 ALAD ADD1 RNH1 DPCD GSTP1 VTA1 PSMB5 TAOK3 PDCD6IP S100A9 GGACT FLNA RPIA MYH10 PPM1F VCL CAVIN4 ACP1 EPB41 DSP CSNK1A1 SLC29A1 PGAM1 TKT SETD9 LDHA SERPINF2 BOLA2 XPO7 PITHD1 NADSYN1 NUDCD1 GPS1 NIF3L1 FLNB UFM1 CP PTBP1 FAH C8A ALDH1A1 HMBS SLC4A1 CARM1 UFC1 TXNL1 CLIC1 KIF2A PYM1 PSME1 GMPR H1-3 MDH1 LHPP HNRNPD MDP1 NIT2 BPGM HNRNPA1 C5 PFDN1 JCHAIN GLOD4 PSPH DNM2 CLTC THOP1 LRP1 SH3BGRL2 DHRS11 H1-4 ITGA10 RPLP2 NT5C EEF1G GSN ACTR3 SERPINB1 PURA YBX3 DNAJA4 C7 GOT1 SH3BGRL3 CFB PSMB6 C4BPA DNPH1 S100A6 LAP3 PDCD5 LRG1 PGK1 HGS FLOT2 DCUN1D1 PFDN2 GYPC GSPT2 TPP2 WDR1 S100A4 KMO KRT2 SERPINF1 CUTA IPO5 PLIN3 APCS VTN KNG1 HEBP2 PLSCR4 RNASE3 SAA4 UBE2H SH3GLB2 C8G SH3BGRL CRLF3 APEH PKLR PRTN3 CAND1 PTMA COPS2 ORM2 PGLS CAPN1 ZYX ADISSP PFKM GFUS LANCL2 PARK7 PRPSAP2 IGLL5 OLA1 RAB1B PSMA1 GSTM3 PDAP1 GTPBP1 MAN2C1 TUBB4B DCXR NACA EIF2B5 RAB8A RAC1 ABCC11 PRMT5 DARS1 C1QB STIP1 SERPINA6 CHMP6 UBE2L5 APOA2 RAB14 PRPSAP1 SERPIND1 PSMC2 CARHSP1 CAT ACAT1 ABHD14B LASP1 ZNF451 PDE12 SERPING1 PPIA CMYA5 SERPINA3 KRT1 ACHE GSR C9orf40 CZIB DNAJA2 MSN EZH1 APOD CAPZA2 AHSP FLOT1 GPX4 ACYP1 SCFD1 CLRN2 RRM1 FAF1 HEBP1 PDIA3 FTH1 GLRX3 LGALS3 YWHAG TMOD1 UBQLN1 HDDC3 HBB HBM CUL1 ALDH16A1 UBE2N WDR77 CYB5A WIPI2 TGM2 UMAD1 MMP9 MAP2K3 AP2A1 PEPD SEPTIN12 CAPZA1 USP7 QNG1 PEBP1 ATXN10 ADPRS NSFL1C ATPAF1 PRKAR1A NPEPPS APOB PTRHD1 GAPDH AK1 PSMB4 APOC1 ATG4A PSMG4 PSMD13 ENO1 PRSS3 AP2B1 MPO GSS GCLC PFKL HINT1 ABCB6 CLU ADD2 SGPP1 CTPS1 EIF4EBP1 ANK1 IDE EIF4A2 CARMIL1 DAPK1 RNPEP KPNA6 WARS1 PSMD6 PRDX2 PPP6C EPB42 PDXP TXNRD1 RHAG PRXL2B HSPB1 SNCA ACTB RANBP1 CTSG PRDX6 MPP1 HSPA5 PSMD7 DNAJB2 CSTB C1QC HDHD2 LZIC STX7 PGP RTN3 UBXN1 YWHAE PFDN6 XPO1 LYPLA1 PRKRA CD101 VASP PA2G4 GLRX ISG15 GNG2 RAB1A KYAT1 SNX29 FN1 C8B CA2 TCP1 PGM2 FN3K RAN UBR4 PSMG1 PFDN4 RPLP1 STON2 USP5 MYH9 ATP2B4 PTPA RPL13 MYL4 HSPA4 HSPA8 EIF2S3 PSMC5 SELENOO HNRNPF ENDOD1 MNDA HBG2 LTF LTA4H TUBA4A SMYD5 GMPR2 CBR1 STAM MTAP HBE1 ESD PITPNA STK3 GDI2 AHCY ISOC1 PSMD12 PIP4K2A BLVRA RSU1 TBCA APOA1 PTPN11 FASN GC HSP90AB1 YWHAZ GLMN ADH5 COPS8 CAPZB TKFC CDPF1 EIF4E ANXA3 S100A8 MCTS1 ACTR2 UBE2V2 PPP2R1A REXO2 CFI CUL4A TXN FBXO7 KRT6B PPP2R5D MINDY3 UBE2B AKR1C3 ACAT2 C4B URM1 PGD EIF5 HPRT1 RAB5B CCT5 CMBL EIF4A1 NAPA SLC2A1 FN3KRP C9 ENOSF1 COPS4 HDGF CSE1L FKBP1A PSMC6 FDPS TF NECAP2 HSP90AA1 BMP2K THBS1 P4HB CALR TALDO1 SLC30A5 PSMF1 PPM1A VPS37C LRRC57 GSTT1 NUTF2 PSMB3 RAB27B ETFBKMT DPP3 SNX2 FH AKR1B1 ACTR1A IPO9 PRDX1 DHX9 TLN1 GMPPB COPS7B PSMA5 TPT1 AFM PRPS1 PYCARD QDPR EPX RAB10 DCTN1 ADK AARSD1 S100A11 CUL3 GMFB SORD UROS FERMT3 ATP6V1B2 COPS5 HBA1 OTUB1 AZU1 NIT1 KRT9 ERMARD ADSL SGTA ENO2 HNRNPK PDCD10 MAPK1 PFN1 H4C1 CA1 CIAPIN1 SMIM1 PKM FABP5 CNRIP1 PSMC1 PPP2R2B F13A1 ALB DTYMK PPBP YWHAQ AGO2 ZNF268 AMPD3 AKR1A1 PDIA6 LYZ AARS1 PPCDC PSMD1 ALDH9A1 AHSG TTR DMTN DERA GSTO1 EIF2B1 VAT1 UCHL5 PYCR3 CFH GLIPR2 PPIL3 CLIC2 SKP1 NEDD8 CA3 PSMC4 CAP1 EXTL1 PPP1R14B RAD23B PTGR1 USP14 MPHOSPH9 MAPK1IP1L ALDOC WBP2 HUWE1 SRGN PLEK ITIH1 YARS1 CAPNS1 GPX1 GUK1 BANF1 PLPBP GCA GGCT FGG GABARAPL2 PLAA EIF5A SRI PGLYRP2 ARHGDIA EIF2S2 PSMA6 ATG3 CORO6 EPS15 NAPRT UBA5 ACLY KRT10 ITIH4 DDT ATP6V1A EIF4B PSMD10 STOM AZGP1 ALDOA HBZ AKR7A2 WDR91 PSMC3 OXSR1 BCAM KRT5 PRPS2 IST1 CCT4 LRRIQ4 A2M PSME2 PPP6R3 PON1 PF4 PPIH MMRN1 THG1L UBE2L3 ITGAM CCT7 EIF6 CCT8 RBX1 PPP2CA PTGES3 EEF2 TNPO1 FCN3 PHPT1 TANGO2 DNPEP PPP6R1 ATIC SHMT1 RAB7A FSCN1 DDI2 GET3 IGL SERPINA1 APOC3 GDI1 CST3 NSF GRHPR UBE2K HBQ1 HSP90B1 PRKACA MYL6 CARS1 TPM3 CD47 EIF4G1 ATP6V1H CMPK1 PAFAH1B3 LXN IGF2BP3 TTN CAVIN2 HELZ NUDT5 YKT6 FTL NAGK PNPO ACKR1 GCLM BAG1 RAP1B PCBD2 GBE1 PFAS F2 RHCE CCT6A PSMA4 CHN2 CCS PEF1 HBD APOH CPB2 RAD23A PSMD11 CHORDC1 KRT17 DBI HPX DCAF11 RIDA PI16 RDX KRT14 UBE2O PSMA2 HP RNF123 TCF25 PSAT1 NAA25 ATP6V1F PPA1 FGB CDC42 MROH2A PRDX4 USP9X CYRIB MTURN DDB1 IDH1 APOE CALU COPS6 DYNLL2 CHMP2A PSMB2 YWHAB PAFAH1B2 GLO1 ATG7 MRI1 LUM NPM1 OBSCN CTPS2 NAP1L1 TUBB1 TTC38 ARF1 CD44 RAB18 NAP1L4 RAP2B APOA4 PPP1R7 AMBP AGT MAPRE1 CCT3 CLC RUVBL1 S100A12 DCTN2 SCRN1 ACOT7 CRKL CIAO2A PIN1 CD5L SEC14L2 MYG1 ACTG1 CPPED1 EIF2S1 RPE EZR MIEN1 PSMA7 CFL1 RILP BROX PGM2L1 ELANE RAB35 GMPPA HSPBP1 UGP2 ARHGAP1 PSMD9 UBA1 APOC2 RAP1A CAST PIEZO1 ASL PCBP2 C4A BLMH PXDNL G6PD VBP1 SCRN2 CCT2 RTN4 B2M APRT YBX1 SEC14L4 PSMB1 PSMD3 PDCD6 DNAJB1 CAD SRXN1 COPS7A CUL5 PIEZO2 NQO2 HAGH FGA COPG1 DIAPH1 PAICS RGS10 OARD1 GRIP1 TPM1 BKGD SERPINC1 SUGT1 LCP1 TTLL12 HBG1 GAPVD1 PCBP1 DNAJC9 CDC37 FAHD2A ORM1 ENOPH1 ITGA2B IGBP1 ABRACL ANXA1 PRAMEF12 PAK2 CLNS1A STIL PDE9A TUBA1A NANS RAB6A ANXA7 ITIH3 CNP ICAM4 LDHB VPS4A PSMD4 SERPINB6 CUL2 SELENBP1 RFESD ITIH2
Column: mmc2.xlsx-S3-PG_Genes

Paper: PMC11378344
